Paper: PMC3266877
Gene lists read by software from the paper's tables and supplementary files (Rummagene). Names were converted to human gene symbols, whatever the organism studied; row order is not kept.

Column: pgen.1002455.s006.doc-0-Gene
Caption: SNPs of the pooled analysis. As a result, 8 SNPs remained for further investigation (**Table S4**)  Results of replication study 1 for Japanese patients with SLE.(DOC)  Click here for additional data file
Genes (7): AFF1 AVL9 BARD1 LEF1 P2RX5 PALLD SPRYD4

Column: pgen.1002455.pdf-1-Unnamed_4
Genes (13): BANK1 BLK ETS1 HLA-DRB1 IKZF1 IL10 IRF5 JAZF1 PRDM1 PXK RASGRP3 STAT4 TNFSF4
